Paper: PMC11895246
Gene lists read by software from the paper's tables and supplementary files (Rummagene). Names were converted to human gene symbols, whatever the organism studied; row order is not kept.

Column: 40360_2025_Article_897.nxml-Table_1-Genes_docking_with_Mad
Genes (6): IL1A, VEGFA, VEGFC, AMD1, PTGS2, IL1B

Column: 40360_2025_897_MOESM1_ESM.xlsx-Sheet4-Unnamed_2
Genes (12): PTGS2, EGF, IL1A, ACTB, MDM2, IL1B, CD44, KAT5, MYC, MAPK3, PCNA, JUN

Column: 40360_2025_897_MOESM1_ESM.xlsx-Sheet4-Unnamed_3
Genes (14): MDM2, HSPA1B, MAPK3, JUN, ITGA2, EGF, ACTB, IL1B, NOTCH1, CCND1, CD44, ATM, PTGS2, IL1A

Column: 40360_2025_897_MOESM1_ESM.xlsx-Sheet4-Unnamed_4
Genes (15): PTGS2, EGF, CCR2, IL1B, HSPA1B, NOTCH1, MAPK3, CD44, CCND1, ATM, IL1A, GRB2, MDM2, ITGA2, JUN

Column: 40360_2025_897_MOESM1_ESM.xlsx-Sheet4-Unnamed_5
Genes (14): JUN, IL1B, EGF, PTGS2, ITGA5, IL1A, GRB2, MDM2, CCND1, NOTCH1, KAT5, HSPA1B, CD44, ITGA2

Column: 40360_2025_897_MOESM1_ESM.xlsx-Sheet4-Unnamed_6
Genes (14): HSPA1B, CCND1, ITGA2, KAT5, EGF, PTGS2, CCR2, IL1A, PCNA, NOTCH1, IL1B, ITGA5, MDM2, GRB2

Column: 40360_2025_897_MOESM1_ESM.xlsx-Sheet4-Unnamed_7
Genes (11): IL1A, KAT5, PTGS2, ITGA2, NOTCH1, PCNA, JUN, HSPA1B, GRB2, MDM2, ATM

Column: 40360_2025_897_MOESM1_ESM.xlsx-Sheet4-Unnamed_8
Genes (8): EGF, MDM2, ATM, GRB2, ITGA5, HSPA1B, IL1A, KAT5

Column: 40360_2025_897_MOESM1_ESM.xlsx-Sheet4-Unnamed_9
Genes (10): ITGA5, KAT5, HSPA1B, CCR2, ITGA2, GRB2, CCND1, PTGS2, ATM, MDM2

Column: 40360_2025_897_MOESM1_ESM.xlsx-Sheet4-Unnamed_10
Genes (9): ITGA5, HSPA1B, ATM, GRB2, NOTCH1, KAT5, CCR2, PCNA, ITGA2

Column: 40360_2025_897_MOESM1_ESM.xlsx-Sheet4-Unnamed_11
Genes (5): ITGA2, HSPA1B, ATM, GRB2, IL1A
